Source: Rummagene, which extracts columns of genes from supplementary tables. Genes are given as human symbols even where the study used another organism, and not in the table's order.

Genes (21): ABCC8, CDKAL1, FOXA2, GATA4, GATA6, GLIS3, GSTT1, HNF1A, HNF1B, HNF4A, KCNJ11, KCNQ1, MAFB, NEUROD1, PDX1, RFX1, RNLS, SIX2, STAT3, VDR, WFS1
Column: 13238_2021_Article_831.nxml--Genes
Caption: which to study diabetes. β cells in islets are destroyed during disease progression in T**1**  Representative studies establishing islet organoids as disease models and drug screening platformsNon-specificRNLSCDKAL1GSTT1KCNQ1KCNJ11SIX2SLC30A8 (p.Arg138*)VDRHNF4AHNF1AHNF1BNEUROD1GATA4GATA6GLIS3INS(mutation C96R, C109Y and ATG>ATA)NGN3PDX1RFXSTAT3ABCC8FOXA2WFS1MAFB

Paper: PMC7943334
